Paper: PMC7846495
Gene lists read by software from the paper's tables and supplementary files (Rummagene). Names were converted to human gene symbols, whatever the organism studied; row order is not kept.

Column: 580_2021_Article_3209.nxml--TLRs
Caption: demonstrate that specific TLRs’ stimulation affects the immune-modulatory potency of hMSCs (Waterman et al. **2**)  Type of TLRs and their applications and functionsTLR1TLR2TLR3TLR4TLR5TLR6TLR7TLR8TLR9TLR10
Genes (10): TLR4 TLR8 TLR9 TLR2 TLR7 TLR10 TLR1 TLR6 TLR5 TLR3
